Gene lists read by software from the paper's tables and supplementary files (Rummagene). Names were converted to human gene symbols, whatever the organism studied; row order is not kept.

Genes (27): CD38, NADK, NAMPT, NAPRT, NMNAT1, NMNAT3, NMRK1, NNMT, NT5E, PARG, PARP1, PARP11, PARP2, PARP3, PARP4, PARP9, PPARG, QPRT, SCPEP1, SIRT1, SIRT2, SIRT3, SIRT4, SIRT5, SIRT6, SIRT7, TIPARP
Column: 41467_2019_11732_MOESM4_ESM.xlsx-Sup_Fig_3a-Unnamed_1; 41467_2019_11732_MOESM4_ESM.xlsx-Sup_Fig_3a-Unnamed_12
Caption: Source Data

Paper: PMC6706443
